Paper: PMC4864286
Gene lists read by software from the paper's tables and supplementary files (Rummagene). Names were converted to human gene symbols, whatever the organism studied; row order is not kept.

Column: pgen.1006024.s024.xlsx-DE_top200-Liver-Adult-vs-Huh7
Caption: analyses above using the first ten codons of each transcript (see Methods S11 Fig, **S12**)  GO analysis of differentially expressed protein-coding genes in human liver cell types.(XLSX)  Click here for additional data file
Genes (195): FKBP11, COPE, CKS2, BUD31, STC2, NOP56, ZDHHC7, RRAGD, EEF1B2, RNF41, H4C5, SINHCAF, BRMS1, PLCXD1, AARS1, NDUFS8, SNRPB, ARID3A, GDF15, PPP1CA, CALM3, EIF2S2, SMIM20, BAMBI, IARS1, TCEAL9, SEC13, MRPL11, TRIM28, RPSA, ASNS, TMX2, MOSPD1, KPNA2, MRPL52, FDPS, H4C1, FADS2, RPS8, CHKA, TSPAN13, STMN1, CKAP4, YIF1A, SLC7A5, ILF2, PSPH, AFP, ADAM9, JSRP1, CD24, RPL36, ARHGAP5, SLC25A36, CDK2AP2, MARS1, H2BC11, DDIT3, H2AC8, STX3, TMEM147, DCAF16, SLC38A1, DTD2, RPL41, ZNF124, BEX1, PQBP1, H2BC5, TPM2, TUBA1B, NUTF2, S100P, ALYREF, IMPDH2, NME1, RPL37, AGR2, ACLY, RAB5IF, RPL35, ATG10, NAP1L1, IGF2BP1, MDK, CLGN, SOX4, BZW2, RPS21, MAFG, MTHFD2, EXOSC8, SLC7A11, CDK4, NEU1, TRIB3, PDE4D, VAT1, H2BC21, RPLP1, ITPA, DTD1, SNX22, DRAM1, MCM7, MXD4, ITGA6, CBX1, CYBA, LONP1, CKS1B, AHCY, SKP2, PRMT1, NQO1, FST, MLLT11, ARIH2, COX19, C12orf75, NPM1, SLC50A1, H2AC7, USP46, TES, RAB3B, H2BC3, TUBA1C, PKM, CEBPG, MMD, SHMT2, H1-5, ATP6V1F, HMGA2, PROM1, H2BC18, GSTP1, H2BC8, SCRN1, CORO1B, RPS5, RPL8, H4C2, RPL18A, SLBP, H2BC12, BEX2, LIN28B, EIF6, NR2F6, PEG10, PKIB, IP6K2, NUBPL, RPL26, BMF, BMP2, ARPC4, H2AC20, BCAT1, PLCB1, DDA1, TOMM5, GPC3, EIF4EBP1, SLC3A2, RPL13A, CEBPA, H2AZ1, H2BC9, H1-4, H1-2, LSM4, ENAH, H2AC11, GULP1, XPOT, USP22, CLIC1, PDCD5, COL5A2, MARCKSL1, VHL, CPNE1, RPS2, H3C10, UCHL1, RPS11, LAMB1, HMGA1, RALY, RPS12, RPL32, PCNA

Column: pgen.1006024.s024.xlsx-DE_top200-Liver-Adult-vs-HepG2
Genes (195): KPNA2, SQLE, MATN3, IER3, PRMT5, POLR3E, FOXK2, LMNB2, MMD, PGC, H4C4, SLC16A3, TUBA1C, H2BC8, TOP2A, H4C2, BAX, PEG3, AEN, H3C4, SLC6A14, NQO1, PEG10, H2BC21, MZT2A, H2AC8, TNFRSF19, MAZ, H1-2, H2BC3, LYRM4, H4C11, DUSP9, SLC7A1, BCL2L1, MTHFD2, RPS19, H2AC4, ALDH18A1, H2AC13, RPS2, SINHCAF, ARID3A, EPCAM, MYC, BSG, NKD1, NOP56, ETV4, TNFRSF21, CRLF1, AJUBA, SLC3A2, SLC1A5, H1-4, LGALS3BP, PRMT1, DKK1, JAG1, TRIB3, MRPL10, CLIC1, SNORC, CKS2, RELN, H2AC17, HS6ST1, ID1, HMGA2, SPHK1, ALDOA, H2BC18, H2AC6, STK25, FMNL2, H2AC7, ASNS, ALYREF, SLC2A1, ARFGAP1, IGF2BP1, H2BC17, GPC3, PLCXD1, CDIP1, ENTPD6, PSMB5, FOXQ1, RBCK1, CYBA, GINS1, PKM, SNRPB, H1-0, SLC7A5, UCK2, DHRS2, GDF15, VAT1, ASPSCR1, H2AC14, SOX9, SLC7A11, H2BC5, PYCR1, STMN1, MAFG, CPNE1, CPLX2, TRIM24, TBCB, PCNA, MAP4K4, SP5, BEX1, SRC, H3C10, GNG4, FASN, NEU1, HMGA1, CDK6, SNX5, H2BC11, H2AC11, PCSK9, NEDD4L, H2BC4, BCAT1, SCRN1, CPE, H4C8, PLLP, FBXO31, H2BC15, TGIF2, MRGBP, EIF4EBP1, ATG10, FGFR3, TOMM40, EPHA2, SPP1, SPRY4, TRNP1, H2AC21, PFDN4, NOTUM, RALY, H2BC7, RPL13A, FKBP10, ACSL3, SNX22, MARS1, MDK, PPM1H, MZT2B, PHYHIPL, BIRC5, S100P, DNAJC5, MVD, NME1, STC2, H2AC20, H1-10, TRIM71, ACLY, LIN28B, MRPL52, ARHGAP18, SLC25A6, H4C5, PSMA6, SEPTIN9, CCN2, DCDC2, FAM169A, PSPH, COL9A3, GARS1, MTSS2, MAD2L1, DTD1, JSRP1, H4C3, H2BC13, AFP, CCL20, LYZ, HMGB2, BPIFB2, RPS21, CTNNBIP1

Column: pgen.1006024.s024.xlsx-DE_top200-Huh7-vs-Liver-Adult
Genes (199): SRGN, IGFBP7, UPB1, SLC27A2, DYNLT3, HPX, CYP2A6, APOC3, MBL2, MT1G, CRP, AOX1, DCN, C1QB, HSD17B13, FGL2, CYP2E1, IFITM1, CYP3A5, GYS2, GBP1, CYP2C8, CFHR3, HLA-DRB1, TMEM47, AZGP1, CYP4A11, GLYAT, IL33, CD74, APCS, BAAT, C7, GHR, F9, RDH16, AR, APOF, UGT2B7, THRSP, SERPINA11, ART4, APOH, KMO, CFHR1, ACSM2B, HLA-C, PCK1, SAA4, UGT2B10, HBB, CFHR4, COL3A1, CYP2D6, SLC22A7, HAO2, SLC10A1, AFM, HLA-DPA1, CYP2C18, ACSM5, CFI, G6PC1, ACSM2A, SLC1A1, HPD, APOA5, SRD5A2, SLC2A2, C9, EDNRB, ADRA1A, BDH1, CYP4F2, MSN, PDK4, ADH1B, MFAP3L, SAMD5, ADH1A, FMO3, KLKB1, CYP2B6, TXNIP, EMP1, RNF152, MS4A7, GLYATL1, TDO2, LRG1, CFHR5, RARRES2, AADAC, SLPI, HPR, PLGLB2, GPD1, HLA-B, AKR1C4, TMEM176A, HSD17B6, FBP1, HAO1, HTRA1, ADH1C, ALDH1L1, SLC1A2, C4BPA, VNN1, MS4A6A, BHMT, CYP3A7, DPYS, AQP9, LEAP2, SLC27A5, LY6E, HLA-DPB1, TNFSF10, SERPINA7, CYP1A2, ITIH3, ADH4, IGFBP5, HJV, CFB, UPP2, KNG1, JCHAIN, TAT, C6, CYP8B1, OTC, HRG, BST2, SPP2, MT1X, IYD, TM4SF4, ABCA6, UGT2B15, SLCO1B1, PRG4, HAMP, CYP2C9, DIO1, MT1H, TTPA, PLA2G2A, LECT2, C1R, GC, PIPOX, ALDOB, KCTD12, HLA-DRA, ITIH1, ARG1, CHI3L1, SH3BGRL, BCO2, C8B, SDS, CES1, CCL16, CPS1, ABCB11, LBP, AVPR1A, COLEC10, MAT1A, LAPTM5, C1S, HMGCS2, IGFBP4, KIAA0040, BCHE, C3, CMBL, FTCD, CD14, HSD11B1, PLG, CYP3A4, HP, DNASE1L3, TMEM176B, AGXT, NNMT, SLC22A1, XAF1, RORA, DEFB1, IGF1, CP, APOL1, SERPING1, SLC25A47, LUM

Column: pgen.1006024.s024.xlsx-DE_top200-HepG2-vs-Liver-Adult
Genes (199): CYP2A6, APCS, ADRA1A, TM4SF4, BAAT, IGF1, CFH, THRSP, HBB, DMGDH, GYS2, AVPR1A, PLGLB1, TTPA, HSD17B13, F13B, CYP4A11, CA2, BCHE, HLA-DRB1, AQP9, ARG1, DCN, SAA2, TDO2, PRG4, ABCB11, ABCA6, CAV2, IGFBP5, DEFB1, HLA-DRA, AFM, AGMO, EMP1, SLC10A1, SLCO1B1, CFHR4, EDNRB, PLG, C6, CXCL12, CTSS, MDFIC, CD14, CFHR3, HAO1, SLC25A47, PDK4, FSTL1, TMEM176A, F9, CYP2E1, ADH1A, TMEM47, FMO3, CYP8B1, F12, ETS1, TMSB4X, COLEC10, LAPTM5, HTRA1, SLC38A4, NNMT, GHR, AKR1C4, CYP2B6, SERPING1, TMEM176B, PPP1R3B, MS4A7, C8B, PAPSS2, CTSO, KMO, OTC, KNG1, ADH1C, C1R, JCHAIN, IYD, PCK1, MSN, UPP2, ITIH1, HMGCS2, LUM, CYP2C8, PBLD, GBP1, CYP3A4, MT1G, GNG12, CYP2D6, AOX1, HP, FGL2, CYP39A1, GSTA1, GSTM1, CYP2C18, LEPR, C1QB, SLPI, BHMT, RNF152, C7, PID1, SLC1A1, CD81, UGT2B15, GNG11, IL33, VNN1, LBP, HLA-DPA1, HPX, COL3A1, ATL3, CCDC71L, HABP2, VIM, C1S, SETD7, INSIG1, SDS, RASGEF1B, DPYS, AGTR1, AGXT2, IGFBP7, CYBRD1, AADAC, CYP3A5, CYP1A2, UPB1, SRD5A2, MGLL, FBP1, SRGN, LECT2, RGS5, C9, CXCL2, BCO2, HAO2, GATM, CFHR5, SAMD5, G6PC1, ACMSD, PLGLB2, HSD11B1, MT1H, ALDH8A1, CTSZ, IGFBP3, G0S2, SPP2, RND3, KCTD12, ALDOB, GC, DNASE1L3, GLYATL1, PON1, GLYAT, ANGPTL3, HSD17B6, HRG, MS4A6A, KIAA0040, C1orf21, MT1X, HPGD, MT1M, CDO1, KLKB1, SLC22A1, NR5A2, CYP2C9, TMEM220, CRP, ADH1B, SLC46A3, HLA-DPB1, RDH16, ACSM2A, GDA, CPS1, CD163, CYP3A7, HJV, CHI3L1, ACSM5, AR, TAT, CFHR1

Column: pgen.1006024.s024.xlsx-DE_top200-HepG2-vs-Huh7
Genes (199): AKIRIN1, CDK6, TGFBR3, FOXQ1, H2AC8, LPAR6, H1-4, H3C10, SERPIND1, FBXO31, SNX5, PRMT5, HS3ST3B1, SLC2A1, CARHSP1, GPX2, P4HA1, CTSH, SIAH2, HLF, ETFB, AFP, SPHK1, PEG3, PLIN2, MIMS2, CPLX2, ALDOA, IGF2, IER3, AFMID, LITAF, CFL2, SPP1, SOX9, CDKN1A, HS6ST1, H3C4, GNG4, A2M, BPIFB2, SLC5A6, NDE1, ACSM3, LGALS1, MATN3, SP5, CST3, SLC16A3, HLA-A, TGFBR2, H2BC17, PEG10, DLK1, STAT3, EXOSC6, ARHGAP18, FLNB, CPB2, ERO1A, MIF, MGAT5, UGT2B10, H2BC15, APOB, H2AC7, C1GALT1, DHRS2, RHOB, SERPINA5, SRC, CNP, POLR3E, ACTG1, GK, DKK1, H4C3, SPTSSA, USP7, AKR1C3, FKBP10, TXNIP, PSME2, PLLP, PGC, PSMA6, C3, CP, GPT2, PRNP, SRP54, H1-2, DCDC2, TNFRSF19, PIM1, C1orf115, TRIB1, ORM2, ERRFI1, EPHA2, RELN, IL1R1, COL9A3, PCK2, AURKA, AHSG, FAM8A1, CCL20, UGT2A3, AEN, CCN2, CFI, DEPP1, IFITM3, H2AC17, FNDC3B, SEC23A, PIM3, FGG, ATP6V0E2, SNX6, ROCK2, LDHA, SEPTIN9, NEDD9, SLC39A14, CCDC152, SPARC, NKD1, EHBP1, CRLF1, GDF15, APOA1, APOM, NOTUM, PCSK9, EVA1A, H2AC14, PSME1, CPPED1, H2BC7, TRAPPC6B, DCXR, UQCRC2, CADM1, CPE, SERPINA1, ABAT, ASGR1, APOH, LGALS3BP, THBS1, FOXK2, SLC6A14, TM4SF1, SERPINF1, SERPINA7, LYZ, FAM169A, FN1, EPCAM, EML4, IGFBP1, CTDSP1, MPV17L, PNN, H2AC13, INSIG2, AGT, FAT1, H2BC4, HLA-E, MTSS2, SPRY4, EMP2, SOCS6, H2BC3, TRAM2, MYC, FARP1, SULT1A1, PHYHIPL, ETV4, ITGA2, NEDD4L, FABP1, FZD4, ASPSCR1, DSP, MT2A, H4C11, FAM177A1, GLUD1, NFKBIA, H2BC13, EFNA1, APOC3, RTKN, PSMB5

Column: pgen.1006024.s024.xlsx-DE_top200-Huh7-vs-HepG2
Genes (199): ANKRD1, UBE2Q1, NADK2, DPH3, AGR2, BEX2, EXOSC8, H2BC12, SMIM19, ADD3, TMX2, CEBPA, LYSMD3, SQSTM1, VHL, SEC61B, MPC2, SLC35B1, TP53INP1, CORO1B, SCARB2, PDCD6IP, COPE, TMBIM6, ALDH1A1, CMTM6, DNAJB9, COPZ1, SMIM14, PHYH, ELMOD2, TBC1D5, FAM204A, USP46, RAB8B, PPP1CA, SELENOH, SMIM20, RAF1, SLC16A7, TMSB4X, SPINK1, FBXW2, ZNF22, TRAM1, COX14, VPS29, BEX1, CHMP2B, DNAJB11, CLCN3, SLBP, RHOC, HPGD, MLLT11, STT3B, ERP44, MYL12B, DERL2, TES, INSIG1, SOX4, RHOU, RND3, OPTN, DYNC1LI1, ZDHHC5, PRELID3B, BEX3, PQBP1, BRMS1, SLC43A1, NDUFS8, ANTXR2, SAT2, WDR72, MOSPD1, NR1H4, RPL15, C12orf75, CD63, RBM3, CDK4, VIM, NREP, CAPN7, CDK2AP2, TUBB6, ANXA2, VTN, THUMPD3, FURIN, BROX, ABRACL, HSPB1, H4C1, HBS1L, CALD1, TMEM147, TMEM106B, SKP2, TOMM7, BMP2, ARHGAP5, GSTP1, EID1, S100A10, BUD31, RAB2A, EAF1, KRAS, CDC42SE1, TSPAN13, IVNS1ABP, PALS2, NABP1, NDUFV1, PROM1, ATP6V1E1, BRK1, SLC33A1, SHISA5, OSTM1, DAZAP2, CEBPG, SKIL, TSC22D3, CITED2, PI4K2B, ANXA1, EMC3, GOLM1, DCUN1D4, ARRDC3, CD24, PRR13, ATL3, RAB3B, MANF, SMIM15, ZNF124, RAB28, S100A6, CBX5, LSM8, RPL32, EDEM1, EBP, RIMOC1, NUBPL, PDE4D, HYOU1, ARPC4, LAMTOR4, SLC50A1, KIF3B, RPS12, SRI, RNF4, ARIH2, DTD2, STX3, HINT2, TCEAL9, GNS, UCHL1, PLAAT3, BMF, H2AC12, MRPL11, TPM2, TWF1, PKIB, AAGAB, UMAD1, NUCB2, ESYT1, SETD7, GULP1, SNX30, NUPR1, LLPH, ARL8B, TAGLN2, LSM3, PLCB1, STX7, RPL37, GNG12, MYL12A, ALCAM, RAB5A, RCN1, CLGN, ENAH, FADS2, ARL4A, DDIT3, H2BC9

Column: pgen.1006024.s024.xlsx-GO-Huh7-vs-HepG2_Gene
Genes (490): RAP1GAP2, CCL4, IQGAP2, RHOT1, GPR183, ARAP1, NOTCH1, CD28, FTH1, IL12A, IL13, IL27RA, MADCAM1, ARHGAP32, IL7R, RACGAP1, CCL27, RASGRF2, C1QC, RALGAPA1, EDA, ARHGAP24, HLA-DPA1, HLA-DQA1, IGSF6, HLA-DQA2, ARHGAP17, CCL1, TLR1, TINAGL1, RAC3, CMKLR1, CXCL11, DAB2IP, IL21, NF1, RAET1E, CCL13, GAPVD1, TCF12, NCF4, XBP1, CHN1, RHOG, SYNGAP1, IL15, CST7, RALGDS, SIPA1, CXCL6, RASA1, CD4, IRF8, CCL5, CCL11, TINAG, IL18R1, ARHGEF7, RAPGEF1, RHOJ, PLEKHG5, ZAP70, FASLG, IL10RB, IL1R2, FAM13A, CCR6, HLA-DQB1, RAET1G, GZMA, TLR4, TNFSF9, IL1RAP, VIPR1, PLXNB1, CEBPG, CSF3, ARHGAP40, PLXNB2, IFITM3, CTSS, CD276, MYL11, CX3CL1, GARNL3, TLR6, CCL19, DEFB1, ENPP3, IL18RAP, CCL14, ARHGAP44, BCR, CD7, STARD13, CD8A, ETS1, ARHGAP39, ARHGEF12, HLA-A, LAT, TLR10, ARHGEF16, ECT2, PLEKHG2, TAPBP, TRIM22, CCR5, DPP8, MARCHF1, C1R, RAP1GAP, CCL16, MBP, TNFRSF14, IQGAP1, MR1, HLA-DOA, ARHGAP12, ARHGEF3, CXCL9, RASGRP3, CLNK, FCGRT, S1PR4, BMPR1A, HFE, CCL24, HLA-DQB2, SRGAP2, ARHGEF4, ARHGAP20, APLN, TLR2, ABR, RHOA, SYDE2, CTLA4, PRELID1, CCR9, RASA2, HRH2, PTAFR, IL2RA, MYO9A, GEM, IL2RG, AQP9, C1QBP, PXDN, CCL20, CCL3L3, LTB4R, TAP2, DLC1, RHOV, SERPINB4, OAS2, PROCR, PRKRA, C8B, ARHGAP29, CRHR1, ARHGDIA, ARHGAP22, ARHGEF2, DEPDC1B, BPI, IKBKG, IKBKE, IL1A, ITSN1, ARHGDIG, MAP4K2, RHOC, IL4R, INPP5B, DEFA1B, SOS2, ARHGEF17, MCF2L, HLA-DRB1, ARHGAP15, CTSG, RGL3, NECTIN1, CTSW, RHOH, ARHGAP4, A2M, TNFRSF4, XCL1, RAPGEF4, SIPA1L2, SYDE1, CEACAM8, CCL3, FYB1, P2RY14, ARHGAP6, CD70, IL2, RAPGEF5, RASA4, ENDOU, CXCL3, ARHGAP26, PRG4, IFI44L, OASL, VAV1, SAMHD1, RHOD, RHOQ, RALGAPA2, CCL25, OAS3, CD164, AIM2, RALGAPB, FCGR1A, MS4A1, CLEC4E, CCL15, HLA-DOB, CBLB, TIAM1, TNFSF13, CYP11B1, ARHGEF18, RHOU, LST1, IL4, HLA-F, PDCD1LG2, CEBPB, RHOB, HLA-DPB1, PRG2, ARHGAP18, RAET1L, TNFSF4, FGD1, CCR1, CCL17, BMP6, CD74, GPR65, ARHGAP19, RASA3, ADGRE5, PF4, CCL22, SEMA7A, IL1R1, B2M, SERPINB9, RGS1, CD274, ARHGAP35, HLA-DMB, CCR7, OSM, TGFBR3, LIF, RAPGEF6, TSC2, AIRE, HLA-B, KIR3DL1, CXCL14, CD79B, C8A, ARHGAP25, ARHGAP36, IL1B, DEPDC7, ARHGDIB, IQGAP3, CCL4L2, IL36B, RASAL2, RAPGEF2, TCF7, NKX2-3, CD86, NET1, HLA-DRB5, SIPA1L1, GDI1, SMAD3, ARHGAP1, RGL1, CHIA, SP2, TRIO, CD96, RASAL1, CERT1, CCL26, ARHGAP9, FCGR2B, CD1A, TNFSF8, PRG3, CXCL13, IFI35, BCAP31, RASGEF1C, TNFSF12, SRGAP3, CCL8, PGLYRP1, PREX1, CCR8, LY75, SIPA1L3, KNDC1, CDC42, ARHGAP31, LAX1, SECTM1, HLA-DMA, FGD2, CCL7, ARHGAP11A, IL1RN, IL37, IK, CXCL5, ZEB1, CCL23, HLA-E, FCAR, GMIP, ARHGAP5, KALRN, FGD3, SOS1, RAG1, PF4V1, IL16, RALBP1, PTGER4, IL5, STARD8, WAS, RAC2, PKHD1L1, RHOBTB2, LTB, RASGRP2, SMAD6, IFITM2, NCR3, IL9, VAV2, CD1B, PLXNB3, HAMP, MYO9B, VAV3, KIR2DL1, ATP6V0A2, C5AR1, IL18, CRIP1, IL32, CXCL1, CCR4, ELP1, PPBP, IL3, ILF2, RHOF, ARHGEF11, VPREB1, IL36A, ARAP2, VTN, TAGAP, CXCL2, FAM13B, PIK3R2, MCF2, MICA, LCP2, FCGR3A, TNFSF18, TNFSF10, C3, ARHGAP45, RHOT2, IL7, RASA4B, IGF1R, SEMA4D, CCL21, CXCL10, TNFSF15, CHIT1, IL17A, MAP3K14, FCGR3B, RASAL3, CCL28, SRGAP1, RASGRF1, NFIL3, OCRL, HLA-DRA, CXCL12, SUSD2, OPHN1, SPN, XCL2, TNFAIP1, ARAP3, EXOSC9, KIR2DL3, GDI2, RFX1, ARHGAP8, IL19, IGLL1, AZGP1, CTSC, OPRK1, TRIP10, CFP, NGEF, GTPBP1, SLC11A1, TNFSF14, ENPP2, THBS1, LTA, OPRD1, CIITA, SEMA3C, RHOBTB1, HLA-C, JCHAIN, LILRB2, ITGAD, CHST4, CD1C, ARHGEF9, G3BP2, ENPP1, IL6, TNFSF11, CD8B, ADAMDEC1, TIAM2, IL17B, C7, RASGEF1B, CYSLTR2, FAS, FGD4, ARHGAP30, GBP2, RAC1, RASGRP1, ULBP3, CSF2, DEFB4B, CNR2, CD1E, FNIP1, OBSCN, RAPGEF3, RASGEF1A, OAS1, PNP, ARHGAP28, IL33R, CR2, RASGRP4, IFI6, MICB, ARHGEF6, CCR2, ARHGAP10, CHUK, CCL18, ICOS, AKAP13, RGL2

Column: pgen.1006024.s024.xlsx-GO-HepG2-vs-Huh7_Gene
Genes (110): SRP68, RPS15A, ETF1, GSPT2, SRP14, SRPRA, RPL3L, RPL36A, SEC11A, RPS16, RPL8, RPL18A, RPL38, RPS13, RPS4Y1, RPL36, MTRF1L, RPL21, RPS14, RPS28, RPL11, RPL22, RPS20, RPS3, RPLP1, RPL23, RPL7, RPL35, RPL19, RPL10A, SRP54, RPS29, RPLP2, RPS17, RPL7A, RPL12, RPS11, RPL26L1, MTRF1, SEC11C, SEC61B, RPS2, RPL35A, SSR1, SPCS1, RPL29, RPL41, RPS19, RPS10, SPCS3, SRP19, SRP9, RPL27A, RPN1, RPL4, RPS21, RPS26, DDOST, FAU, RPL28, RPS5, RPL13A, RPS25, RPL18, RPS4X, RPLP0, RPL39, RPL13, RPL23A, RPL27, SRP72, SSR3, RPL5, RPS27, RPL14, RPS27A, RPS9, RPL34, MTRFR, RPL6, RPS15, UBA52, RPL17, RPL10, RPL30, RPS3A, SPCS2, RPS18, RPS12, RPS24, SEC61G, TRAM1, RPL9, RPSA, SSR2, RPN2, RPL26, RPL37A, RPS23, RPL31, RPL32, RPL15, SRPRB, RPS6, RPS8, RPL24, SSR4, RPS7, RPL37, RPL3

Column: pgen.1006024.s024.xlsx-HK-HouseKeepingGenes
Genes (360): MARS1, ANAPC11, RPL12, PRPF6, ITCH, PSMD9, UBE2C, NARS1, RPL7A, NUP58, RPS24, NCBP1, FZR1, RAE1, RPL36A, RPL23, RPL39, NUP85, RPL35, TAF1, PSMA3, DHX38, FUS, SMURF1, UBE2D1, EFTUD2, RPL6, PCF11, HARS1, RPL18A, EIF4G1, PSMB8, RPS12, RPLP0, ANAPC5, PSMB6, PSMA1, POLR2G, CDC40, RPS21, RPS4X, SNRPF, PSMD1, YBX1, POLR2B, TBP, RPS17, UBE2E3, RBX1, RPS25, PSMB1, CPSF3, RNMT, TXNL4A, VHL, PSMA8, SF3A1, RPS23, GTF2B, TAF10, RPL23A, POLR2L, PSMD14, PSMF1, RPL11, RPS11, RPS28, AAAS, RPS8, EEF1G, RPS20, RPS6, RPL27A, RPLP2, PSMC4, NEDD4, POLR2C, RPL13, SNRPA, SF3B5, NUP93, UBE2D4, PCBP2, RPL4, CCNH, NUP205, CDK9, LSM2, SF3B4, EPRS1, EIF4E, POLR2I, SEH1L, RPS18, NUP98, RPL14, CDC34, PSMD11, ELOC, TAF7, RPL28, RPL38, POLR2H, GSPT2, TCEA1, PABPN1, UBE2R2, SF3B3, CLP1, RPS9, RARS1, MAGOH, RPL29, POM121, SF3A2, ERCC3, RPS5, NUP188, HERC2, SNRPD2, CCAR1, PSMD7, RPL9, PSMC1, ERCC2, CUL1, AK6, RPL17, SUPT16H, RPS26, RPL21, RPS7, CTDP1, PSMA7, SF1, NUP43, NUP62, SMURF2, EIF2B1, SRRM1, POLR2J, FARSA, CDK7, GTF2H1, LOC102724594, SNU13, SNRPD3, RNGTT, RPL18, RBM8A, ELOB, GTF2F1, RPL24, RPL22, EIF4A1, EIF2S3, UBE2E1, CDC23, GTF2E1, RPS15, NEDD4L, RPL26L1, SSRP1, PTBP1, POLR2D, DHX9, RPL3, ANAPC10, CUL2, CDC20, BTRC, EIF1, RNPS1, SNRPG, ANAPC7, GTF2H3, RPL5, RPL37, POLR2E, TAF6, PSME2, RPL7, TARS1, ANAPC4, UBE2D3, PSMA4, EIF5, SNRPA1, WWP2, UBR5, PSMD4, NUP160, PSMB5, RBMX, PRPF8, HERC1, FAU, RPL27, GTF2F2, GTF2E2, PSMC2, PSMD2, SF3B2, GARS1, PSME1, PSMD10, SNRPD1, CSTF1, RBM5, TAF12, FARSB, NUP210, NUP50, EEF1A1, UBE2D2, PSMA6, CSTF2, NUP153, SNRPE, WARS1, RPL36, NUP42, SNRPB2, EIF2S1, PSMD6, FBXW11, RPL30, PSMB9, PSME3, PSMB4, RPSA, KARS1, PSMB7, PSMD5, NUP133, RPLP1, DARS1, TAF11, EIF5B, EIF4B, PSMD13, RPL3L, PRPF4, SKP2, CD2BP2, CSTF3, CCNT1, RPL35A, NUP88, RPS14, EIF2B4, ETF1, EIF2B3, PHF5A, DNAJC8, CDC27, NUP54, PSMB3, CPSF4, NUP214, POLR2A, SF3A3, NFX1, U2AF2, RPS27, PAPOLA, TAF13, SMC1A, RPL15, RPS15A, TAF4, RPS10, RPS2, CCNT2, EEF1B2, GTF2H2, CPSF2, EIF1AX, EEF2, GTF2A2, RPL32, TAF4B, CPSF1, PSMC3, RPS29, RANBP2, RPS16, FBXW7, RPL10A, PSMA2, RPS13, WWP1, AARS1, PSMA5, LARS1, RPS3A, UBA52, UPF3B, GTF2A1, EIF2B5, NUP37, EIF4H, QARS1, RPL13A, ANAPC2, SF3B1, DDX23, RPL41, RPS4Y1, RPL8, EIF2B2, TAF5, PSMC5, SNRPC, RPL26, PCBP1, RPL19, ANAPC1, CDC16, RPL34, PSMC6, UBE2E2, SNRPB, RPS19, EEF1D, EIF2S2, NCBP2, PSMD8, RPL37A, ELOA, POLR2F, YARS1, PSMD12, RPL10, SUPT5H, PSMB2, NUP155, SARS1, GTF2H4, ELL, CUL3, EIF4A2, RPS3, VARS1, POLR2K, MNAT1, TPR, PSME4, PSMD3, RPS27A, NUDT21, NUP107, PSMB10, NUP35, IARS1, U2AF1, EIF4EBP1, SUPT4H1, RPL31, CARS1

Column: pgen.1006024.s024.xlsx-RP-RibosomalProteinGenes
Genes (76): RPL27A, RPL10, RPS21, RPL19, RPL28, RPL24, RPLP2, RPS27A, RPL39, RPL29, RPL5, RPS8, RPL15, RPL27, RPL3, RPL26, RPS11, RPL38, RPS23, RPS20, RPL7A, RPS28, RPS14, RPL10A, RPL18A, RPS12, RPL9, RPL14, RPS5, RPL30, RPL6, RPL23A, RPS10, RPL35A, RPL17, RPLP1, RPS18, RPS29, RPS15, RPL7, RPL37A, RPL8, RPS7, RPL36, RPS24, RPS9, RPS26, RPL18, RPL41, RPL4, RPS13, RPS3, RPL36A, RPSA, RPS25, RPL13, RPS3A, RPS19, RPL31, RPLP0, RPL11, RPS27, RPS17, RPS2, RPL21, RPL37, RPL34, RPL23, RPL22, RPS16, RPL32, RPL35, RPS6, RPL12, RPL13A, RPS15A

Column: pgen.1006024.s024.xlsx-PP-ProliferationGenes
Genes (1358): RPL9, CUL4A, DCPS, TIMM44, MED28, ASCC1, HMGN5, MTA1, CHPT1, CDH1, CYP27B1, SNRPB, RABEP1, NDUFV1, NR2C1, RPL35, DNAJC17, NPM1, NUP37, TMPO, AGBL5, ECSIT, PIGF, TOB1, NDUFAB1, FBXO5, METTL5, ATP5F1D, MAK16, PWP2, MCM4, SMARCD1, SLC25A5, ATP5ME, BAG4, PRPSAP2, HACD3, SURF2, MCM5, MTMR4, GLUD2, NUCLEOLIN, ICA1, IFRD2, FBXO7, RACK1, ARL5A, ITFG2, TSR1, TPP2, SLC5A6, SYNCRIP, EIF4E, GIGYF2, TUBGCP3, PSIP1, RAD23B, N4BP2L2, PRR5, ZMYM2, UBE2N, SENP3, PCLAF, PPFIA3, UQCRH, ENOSF1, TIAL1, TRMT2A, HADHA, STK4, SNRNP70, BLM, SNRPG, IPO7, CWF19L1, MEN1, SLCO4A1, PSMB6, GRSF1, IMP4, TMCO6, SRRT, CPSF6, ATF1, PDAP1, NDUFV2, COPS4, CCNB1IP1, ZWINT, NCAPD3, FBXO31, SPC25, CRYBA4, DHX38, NDUFA8, ZNF146, AAAS, EML4, HNRNPR, RPL18, GCH1, CDK5RAP1, ZNF586, COPS7B, UBXN8, HDDC2, TSEN2, NAE1, RANBP1, NAP1L1, PTPN6, PGAP2, ANAPC5, PRPF8, AQR, POLR1C, CCT8, RRP9, PYCR1, KATNA1, CTDSP1, NOP2, SUPV3L1, TFB1M, EXOSC2, TAF6L, HSPE1, MAGEA1, PCNA, NCAPH, KDM4C, POP5, KAZALD1, SNRNP27, RPS9, EDC4, MRPL23, EIF4A3, NUDC, RBM6, CCDC6, PSMA4, POLR1D, CSTF1, TAF1B, RAN, NCBP1, SET, TTC19, THYN1, TRABD, DDX21, EEF2, RPLP1, POLA1, PDHA1, HTATSF1, NTSR1, RAG1, TAF4B, GATC, CS, SUZ12, KIF11, NUP210, CETN3, SAMM50, GRK3, ZBTB6, GALNT12, SRRM1, SLC25A12, ELAVL1, CBLL1, TRIAP1, TRAP1, PDCD11, PRKAB1, HNRNPF, AGPAT5, NUP188, NUTF2, CSNK2A2, PSMD12, RAD51, DHX30, TRAIP, RBM14, AIMP1, PDSS2, MPHOSPH8, SLC27A2, RPL3, PMPCB, ABCC2, CNBP, UTP3, MDH2, ZNF768, CHEK1, TRIB3, MRPL9, POLR2F, TGDS, TSFM, RPA1, FANCI, LPCAT3, DKC1, ZNF142, FASTKD3, HIRA, RIF1, NUP160, SRBD1, CTBP2, DARS1, OR51E2, CLPP, FIP1L1, PRPF19, ACTR3B, ANTKMT, RPS15A, RPS6, MON1B, ILF3, OIP5, PSMB10, ZMYM3, ZNHIT3, TFB2M, MTPAP, QARS1, TRPV2, PCK2, SAFB, ESPL1, UBA2, EEF1AKMT2, SAFB2, SNRNP40, PSMD9, THOP1, RBM39, MLX, ERAL1, TCERG1, EIF4B, PAXIP1, HIRIP3, CNOT3, TASP1, AK2, ADNP, ODC1, GOT1, MCRS1, RAB8A, EIF3I, ARMCX5, KIF22, PUS7, CMAS, POLR3G, MED18, BCAT2, KHK, MRPL28, SUCLA2, UXT, MPST, APIP, INTS9, MTHFD2, HNRNPD, LSM12, MAEA, KDM3B, CIAPIN1, SHPK, INTS11, PPP2R1B, CAND1, DAZAP1, RHOT2, GSPT1, HMGB2, TIPIN, TIAM2, CCNA2, SSRP1, PTCD3, CBFB, USP10, MRPL2, IREB2, RAD52, MTRF1, UTP18, GPR63, TAF1C, CDK4, MZF1, SYF2, HMMR, GRPEL1, AK6, SUV39H2, MPHOSPH10, SKP2, RAB11A, GCDH, XIAP, PPIF, RFX7, RPS5, DNAJC9, POLE, GUF1, SMPDL3B, THUMPD2, ITPRID2, AHCY, GMCL1, SEC11A, CHD4, LAS1L, SORD, OSR2, AQP3, EIF3L, COX6A1, F12, SART3, OXSM, RSL24D1, RPS2, MRPL39, RPS3A, WDR43, ANKRD17, RAD51AP1, SLC25A22, HNRNPC, CTSE, PDHX, ZNF207, BYSL, NUP93, POLG2, COASY, CBR4, EIF3E, EIF1AX, SECISBP2, ACTR5, MRPS28, PRICKLE3, STOML2, UCKL1, RNF43, NOP14, ZNF232, EXOSC9, DCAKD, KAT5, TRMT112, HSPD1, GIN1, RUVBL1, AIFM1, SNRNP35, PRMT5, UIMC1, MCM7, NUP88, MRPL3, GABPB1, SLC25A10, SNUPN, BTF3, CTBP1, DDX5, CDC40, DNAAF5, AMD1, MRPS34, DHX15, DCK, PPP1R10, CTCF, HPRT1, UTP20, IDH3A, TMEM33, ASCL2, LANCL1, C1QBP, SLC25A4, TBL3, FANCG, REL, PSAT1, FASTKD1, INTS6, NHLRC2, VPS33A, LTA4H, MCAT, HAUS6, TOE1, MRTO4, PPAN, RCHY1, MAPKAPK5, PEX5, THAP11, NMU, MTA2, ENTR1, SLC12A2, CTSC, SNRPD1, IDE, R3HCC1, TUFM, SNRPA, EWSR1, MAP2K5, COX7B, PPP2R2D, KMT5A, ZNF74, SETD6, DGCR8, RANGRF, ACADM, PPP1R8, BRD7, CCDC47, GAR1, HSD17B4, PPIL2, KBTBD4, AFG2B, MUC7, HDAC1, DMAC2, COQ4, TEX10, LBR, REXO4, MLLT10, TRIM25, DHFR, ANAPC10, RCBTB1, RPS4X, CTNNBL1, ANP32A, MRPS2, ZC3H4, IGBP1, AUH, MRFAP1L1, PCBP1, MPDU1, NADSYN1, TBCA, CNOT8, LRBA, ETNK1, ACTR6, PEBP1, TUBGCP4, MRPS12, TTC38, BRCA1, XRCC3, SLBP, CENPM, GTF2E2, ATP5MC1, PLK1, MAML3, PREB, SERPINB1, INCENP, RAD9A, RECQL4, ECHDC1, IMMT, ETFB, ACOX1, KLHDC4, EIPR1, POLR2E, VPS37B, EBAG9, HEATR3, GPN3, LUC7L3, CALML4, QTRT2, H1-3, RPL6, SLC25A11, GSS, KATNB1, H1-10, BMS1, NPHP4, RSL1D1, DDX49, TRIM28, PPA2, THAP4, NDUFC1, MRPL48, ABT1, MRPS7, CCDC51, SRPK1, RNFT1, SIVA1, ZCCHC8, PDSS1, DDX28, MPHOSPH6, ACAA1, COX7C, TESC, CLEC16A, SDHAF3, WDR59, UPF1, EIF4E2, ATP5F1B, THG1L, ZNF200, UNG, MRPL4, SUB1, POLE3, GPHN, PRSS3, TUBGCP5, MRPL19, PPA1, EXOSC1, NET1, RBM10, WDR73, MMADHC, MECR, HNRNPA1, PRPF4, RPLP2, HNRNPH3, TAF15, PPWD1, ANO1, SHMT2, MTCH2, CLPX, SCARB1, SF1, RRP8, MED13, IMPDH2, ANKZF1, PPAT, FUT5, MRPL12, PEMT, TELO2, ENOPH1, ZNF384, PUS1, HNRNPM, TXNL4B, FGF22, CTR9, ANKMY1, EXOSC5, CISD1, TOP1, MYBBP1A, EIF3M, BLMH, RNF44, ANP32B, PELP1, MRPS18B, MRPS31, HNRNPA3, ELF1, ZNF593, ARHGAP19, MAP7, RNF126, ATP5MC3, ZDHHC6, COPS3, ARHGEF1, MRPS18A, LIG3, TAF1D, H2AX, DNA2, TRA2B, RNF138, LAP3, GTF3C5, NDUFA9, ABCE1, CCNB2, RSAD1, PASK, DRD4, MRPL35, NTHL1, EPHB6, GNL3L, OR3A3, FANCL, PSD4, NAT10, RBM3, SNRPA1, GABPA, CCT7, NASP, RNF123, HMHB1, CDK7, PNO1, RPA2, RPL23A, STEAP4, SUCLG1, MIPEP, MRPL44, ABCB7, HSD17B11, CAD, PGGT1B, CHD1, ESD, CENPX, GRB2, XRCC6, DYRK4, CCDC28A, WDR12, PHF3, CDC6, API5, TBP, PRMT1, TKFC, ACD, NOP16, ADSL, WDR18, SLC43A1, CD244, NUP85, TRAPPC2L, TMOD1, WRAP53, KLHL5, G3BP2, THOC1, CEP72, GIPC2, GLOD4, ARHGAP4, XPO1, AGL, MRPS30, BRIP1, DUT, PRKX, UBE2I, EXOSC7, FAM162A, MCM2, RNF34, CDC7, TDG, FBXL8, C1D, BCLAF1, NOL12, HNRNPH2, NDUFS6, TRIM14, EED, TRMU, RMND1, PAN2, NAGPA, STAG2, FDXR, SERBP1, DDX1, RBBP4, CCT4, HMBS, DCLRE1A, RNASEH1, RFX1, FBXO41, PPID, COQ9, H4C11, UQCRC1, TTC27, SMARCB1, INTS5, RPL13A, PRELID3B, NSUN3, PAICS, KCNAB3, HSPBP1, MED24, RPS6KA1, PCID2, PTTG2, NHP2, MFAP1, SEPHS2, EIF3F, SPAST, ZNF227, REPIN1, CYB5B, CIAO3, SLC30A5, BCCIP, YWHAE, SNRPD3, FRG1, NARS2, CEBPZ, DDX18, EIF3J, FARSA, DHX9, PBK, IARS1, E2F4, CDK5RAP3, BRD2, ALG13, ZBTB7C, LRPPRC, COQ3, HTRA2, ATP5F1A, ZNF215, CSTF2, HPGD, SLC37A4, SMARCC1, NOAZFP, MSH2, MANEA, ALG5, PNRC2, GLYR1, CCNB1, CNOT9, CDT1, RPL24, LIAS, TAF1A, HMG20A, GCA, HMGXB4, CUTC, PGP, POMP, LRFN4, MARCKSL1, EIF4A1, LARP4, NDUFAF4, TMEM161A, ZFAND1, SHMT1, DTWD1, AURKB, XPNPEP1, NUDT3, PDCD4, RNF40, UMPS, PPP4C, NOLC1, HCFC1, GALK2, NOL8, SMC1A, MKI67, RPLP0, IDH3B, FUBP1, ZC3H13, ISOC1, PSMG2, NDUFS3, GTPBP6, DLAT, UBE2D3, TOMM40, AFG3L2, PRMT7, PSMF1, SNRPF, DUS1L, ANGEL1, FZD5, SEC31B, METAP1, FANCE, H2AC17, MCM3, FAM169A, GCN1, METTL2B, RBL2, CASP2, PTGES2, CHUK, FOLR1, KDM1A, YJU2, ZNF638, SINHCAF, RAE1, DRG2, DHRS11, BRCC3, TOR3A, PLA2G12A, VPS33B, ELOVL6, DFFB, RPS8, SDHB, HELZ, EIF3D, NIF3L1, ELMO3, MRPS27, DCAF15, PEX3, RPL34, NT5C, FUBP3, MTIF2, DCP1A, SLC25A6, GHITM, POLD1, SPR, USP39, DDX46, UTP14A, MRPL11, UBE4A, SLTM, PPRC1, KLHL1, NOP10, POLL, HNF1A, RPAIN, PFKM, HMGN3, PLK4, NDUFA5, ZNF692, PRDX3, RPL13, MRPL58, NOP56, HNRNPK, DBF4, CHEK2, TMEM135, THOC6, PIGV, RFXAP, CNOT1, ST13, POLR2D, BCS1L, RFC5, HIBCH, AUP1, RPS4Y1, NUP62CL, CEP76, MLLT1, DDX19A, NOC2L, RPRD1A, CDC25A, PSMD13, MRPL46, EEF1B2, RRP15, MRPL20, SMARCD2, GDNF, RPGR, YEATS4, USP7, ATP5IF1, ATP5MC2, ZWILCH, RPL22, SAXO6, UBE2M, RBM28, BTBD1, PPM1G, RPP30, RPS23, PPP2R3B, PTPN11, PABPN1, VRK2, GEMIN4, MRM1, RFC3, PPP4R3B, LSM2, OXA1L, RPIA, SMC3, ENO3, TARBP2, RGS16, POLR3K, LRRC1, POLRMT, ACP1, UBAC1, FBXL14, GGCT, HMGB3, THUMPD1, STIP1, TPRKB, WDR74, MTREX, STN1, COX5B, PDS5A, FBXO21, ARIH1, EIF3A, ETFA, RPL23, RMI1, TIMELESS, PHB1, ANP32E, SNX1, DSCC1, GNL3, MED4, MCCC2, RPS25, DNAJA2, RFC2, OSTF1, CASP7, CLNS1A, HMGB1, COPZ1, COX5A, DCAF7, RPUSD2, AP1AR, LETM1, HOMER1, NUP50, EEF1A1, SLC29A1, SARS2, SCLY, DCTPP1, PTCD1, RPL4, ABRAXAS2, CTDP1, RPAP3, GINS3, CCT5, PIH1D1, POLG, CCDC25, PTBP1, TPI1, GNA13, LSM6, ALDH18A1, KHDRBS1, TMX2, FPGS, APOA4, UCHL5, ANKFY1, ETFDH, CDK8, SF3B3, SLC27A5, CAPRIN1, GPI, HSD17B10, CDCA4, WBP11, RAB40A, DBP, TRAPPC4, SLC25A3, PSPC1, ITPKA, GLB1L2, LMBRD1, MACROD1, FBXL15, LARP7, VDAC2, ELAC2, TMEM186, FRAT2, INPP5K, NARF, PRMT3, CCT2, MRPL16, UBE2G1, LMO2, CIAO2B, CAMKK2, NOC4L, VBP1, ILF2, VRK1, TACO1, RNFT2, EXOSC8, PPIH, CNOT6, NDUFB8, KRR1, RNF167, MTHFD1, SNRNP25, LY6G6D, PLEKHJ1, DHODH, PFAS, SF3A1, COG7, HNRNPAB, THOC5, MAT2A, CREBZF, TTLL12, NSMCE4A, TARS2, PMM2, WAPL, ARHGAP11A, RBMX, DYNC2LI1, PRPF31, NIPA2, LDHB, TFAM, SLC68A1, ATPAF2, RPS7, CCDC59, NONO, NHERF1, PAPOLA, DCXR, HDHD5, POLR2C, DGKZ, BOP1, NUFIP1, TOMM22, NKRF, PROX1, CRADD, TERT, SFPQ, LMNB1, IPO5, NPM3, DNAJC2, PITPNC1, GCLC, RRN3, TADA2A, TARS1, NECAP1, MRM3, NRF1, HADH, PRDX2, RAB4A, CHAF1A, MAD2L1, BIN3, GMDS, CBLC, RRM1, TECR, HBS1L, CSK, FBL, PMPCA, ECHS1, MARS1, GMFG, PCBP2, POLR2A, MPI, DDX54, GLRX5, SSB, CES1, CCDC22, NEK4, TULP1, USP19, PUM2, NSD2, NUDT21, DNAJC7, ZFR, GTF2I, RSRC2, AAGAB, YY1, HADHB, NDUFS1, PER2, NCAPD2, ANAPC1, PSMD11, RFWD3, BAG1, FMC1-LUC7L2, PPP2R2A, RMND5A, ENDOG, REEP4, UBE2O, BRCA2, H2AZ1, DDX3X, CLK2, RPL7A, TMEM38B, CLP1, PRIM1, POLDIP3, NOL11, MRPS22, CATSPERG, RAB28, DDX23, SKIC8, COX15, GTF2E1, UBXN1, MCM9, CHRNA5, SFXN1, EP400, PCCB, IPPK, DNAJA3, NDUFAF1, SDHA, GTF3A, EIF5A, ATF4, RBL1, ZNF143, HSPA9, SMARCA5, MIS12, ALG9, KNTC1, MDH1, MAT2B, PSMD7, NDUFS7, TFCP2, NUP54, CCNF, AAMP, UTP6, DPPA4, APRT, TFDP1, HAUS5, PTMA, ITPA, SLC19A1, HAT1, RPS16, RUVBL2, CHAF1B, DPM1, RAPSN, PDCD2, SEPTIN6, ING1, CUL3, IMP3, NXT2, MRPS35, SLC35F2, U2AF2, FANCA, RNPS1, BRIX1, MYC, GSR, MRPL42, ALAS1, HMGA1, SNRNP200, IKZF5, GLRX3, PKMYT1, PES1, MOCS3, TLE5, CRLF3, DLD, ZDHHC3, CYC1, DDX11, TMEM177, ACADSB, GOT2, PEX7, TIMCC, EIF5B, PAFAH1B2, XRCC5, TRMT61B, MRPS16, AKAP1, BUB3, RPL12, ELP1, SMNDC1, GAK, HDAC2, HNRNPU, TRIM13, SREBF1, NFS1, MYB, KARS1, CLPB, ARRB2, ASNS, HNRNPA0, TXN2, ASF1B, EIF2B1, AMBRA1, L2HGDH, POLE2, COQ7, NFYC, MCM6, MLST8, ATIC, TMEM126B, CSTF2T, MID1IP1, FXN, POLR3E, PTGES3, TCP1, HOXA7, BCL11B, RPS3, SLC25A15, ERN1, PPCDC, ACIN1, FEN1, TRMT11, SDF2L1, ACP6, RCL1, CBX3, GTPBP3, LUC7L, ITGB3BP, NOP53, PHB2, ESRRA, PA2G4, TAF5, RPS12, TXN, UQCRC2, LIN7C, FBXL6, NIP7, RPL10A, RBM26, LIG1, GINS2, TIMM13, XPA, METAP2, HNRNPA2B1, SPRED2, MRPL49, ELP3, CEP152, MATR3, LSM7, PPP1CC, PTER, NLE1, MSH3, SDHD, SAGE1, LARS2, DEDD, SUPT16H, SH2B1, LETMD1, ZCCHC4, DPAGT1
